Paper: PMC5483258
Source: Rummagene, which extracts columns of genes from supplementary tables. Genes are given as human symbols even where the study used another organism, and not in the table's order.

Column: 12864_2017_Article_3860.nxml--Homolog_Ortholog
Caption: detect credible orthologs of many key genes in meiotic development [49], such as, rec-8, coh-**3**  Meiosis-related genes in D. coronatusWHSC1; SETDB1SETD2SETDB1SMC2ERKMRE11AChromodomain proteinRAD1MSH4MSH5MUS81TRIP13PLK1PPP4CFBXO47RAD50Rad51; DMC1Rad54Rec8RAD51CRPA1RTEL1SCC2SCC3SLX1SMC1SMC3SMC4SMC5SMC6SPO11SUN-domain familyTIMELESSKinesin 1ERCC4RNF212; Zip3KASH-domain family
Genes (18): BRCA1 SLX4 CCNE1 KATNAL1 BRCA2 ASPM NCAPD3 HELQ NCAPD2 CHEK2 CALM1 RAD9A HUS1 NCAPG2 ATM FANCD2 NAA25 CLASRP

Column: 12864_2017_Article_3860.nxml--Homolog_Ortholog_1
Genes (24): ERCC4 SMC4 PLK1 RTEL1 MSH5 MSH4 FBXO47 RPA1 PPP4C SETDB1 MUS81 SMC5 RAD50 RAD1 SPO11 MRE11 RAD51C SETD2 TRIP13 TIMELESS SMC6 SMC1A SMC3 SMC2
